Paper: PMC7767089
Source: Rummagene, which extracts columns of genes from supplementary tables. Genes are given as human symbols even where the study used another organism, and not in the table's order.

Column: jpm-10-00289.nxml--Unnamed_0
Caption: analyzed in the Pharmacogenetics and Precision Medicine Unit of the University Hospital of Salamanca. **Table 6**  Phenotype profileCYP1A2CYP2B6CYP2C9CYP2C19CYP2D6CYP3A4CYP3A5
Genes (7): CYP2C9, CYP1A2, CYP3A4, CYP2B6, CYP2D6, CYP2C19, CYP3A5
